Source: Rummagene, which extracts columns of genes from supplementary tables. Genes are given as human symbols even where the study used another organism, and not in the table's order.

Genes (6): C4B DMPK KNG1 LIPH SI SLC4A1
Column: v1.xml-Table_1-Unnamed_0; v1.xml-Table_2-Unnamed_0

Paper: PMC3981908
